Paper: PMC9960215
Gene lists read by software from the paper's tables and supplementary files (Rummagene). Names were converted to human gene symbols, whatever the organism studied; row order is not kept.

Column: 12957_2023_2948_MOESM1_ESM.docx-0-Correlated_Gene
Caption: to correlate ZSCAN4 with unrealized functions in UC. Using the BLCA dataset (n = 4**1**)  Additional file 1: Table 1. The top 200 genes positively correlated with ZSCAN4. Table 2. The top 200 genes negatively correlated with ZSCAN4
Genes (183): ABAT, ABCA10, ACER2, ACSF2, ADAD2, ALDH1L1, ALDH4A1, ANKRD65, ARHGAP23, ARHGAP27, ATF7IP2, ATOSA, ATP2C2, BAIAP3, BCAS1, BICDL2, BNIPL, BTBD16, BTG2, CAB39L, CACNA1D, CAMK2G, CAPN8, CAPNS2, CAPS, CBY2, CD46, CDC42BPG, CFAP144, CHAD, CMYA5, CNGA1, CROT, CTSE, CTSH, CYP2J2, CYP3A5, CYP3A7, CYP4B1, CYP4F12, CYP4F22, CYP4Z1, DDR1, DENND2D, DGKA, DHRS2, DOK7, DUOX2, EDARADD, ERLN, ESRP2, FAM13A, GCNT4, GGT6, GRAMD2B, GTF2IRD2, HIP1R, HMGCS2, HSD17B2, IFT140, IKZF2, IL20RA, IRAG2, ISYNA1, JMJD7-PLA2G4B, KCNN4, KRT33A, KRTAP5-8, KRTAP5-9, MAPK10, MAPK8IP3, MPZL2, MTSS2, NADSYN1, NDRG2, NFAT5, OVCH2, OVGP1, PADI3, PAQR7, PCGF3, PCMTD1, PCP4L1, PERM1, PHGR1, PIK3C2B, PKIA, PLA2G2F, PLA2G4F, PLCH2, PLEKHH1, PLEKHN1, PPFIBP2, PRICKLE4, PROM2, PSCA, PTPRU, RAPGEFL1, RGL2, RGS12, RNF128, S100P, SAMD10, SCCPDH, SERINC4, SH3GLB2, SH3YL1, SHROOM1, SLC23A2, SLC44A2, SLC44A3, SMIM5, SNCG, SNX31, SOX13, SRC, SSH3, ST3GAL5, SULT2A1, SYTL1, SYTL4, TBC1D3, TBC1D3B, TBC1D8, TBX3, TBX6, TEAD3, TMC4, TMC7, TMEM184A, TMEM40, TMEM51, TMEM63A, TMT1A, TNFRSF21, TOB1, TRIM62, TRPV6, TSPAN6, TTC23L, UGT2B28, UPK1A, UPK2, VAV3, VIPR1, VSIG2, WNT7B, ZNF177, ZNF211, ZNF222, ZNF223, ZNF320, ZNF415, ZNF429, ZNF432, ZNF433, ZNF439, ZNF44, ZNF440, ZNF443, ZNF486, ZNF493, ZNF506, ZNF528, ZNF547, ZNF552, ZNF561, ZNF600, ZNF626, ZNF665, ZNF682, ZNF69, ZNF737, ZNF763, ZNF776, ZNF799, ZNF814, ZNF816, ZNF823, ZNF83, ZNF846, ZNF875, ZNF91

Column: 12957_2023_2948_MOESM1_ESM.docx-1-Correlated_Gene
Genes (198): ACAT1, ACTL8, ADCY3, ADD2, AGTPBP1, AIMP2, ANP32B, ARHGAP11A, ASIC1, ASPM, B4GALNT1, BIRC5, BMP2K, BMPR1B, BUB1, CAD, CCNA2, CCNB1, CCNB2, CCT4, CDC20, CDC25B, CDC45, CDCA2, CDCA5, CDK5RAP2, CDKN3, CDV3, CENPA, CENPL, CENPO, CENPW, CEP128, CEP55, CGAS, CHAC2, CHEK1, CIP2A, CKAP5, CMSS1, COQ2, DBF4, DCLRE1B, DDN, DENND1A, DEPDC1, DIAPH3, DLGAP5, DTL, DYNC1LI1, ECT2, EIF2B3, EIF3B, EIF5A2, EXO1, FANCC, FBXO5, FEN1, FKBP5, FMNL2, FOXM1, FSD1L, FXN, GAL, GEMIN2, GMPS, GNB4, GPATCH4, GPR156, GPR161, GPRIN1, HASPIN, HAT1, HJURP, HPSE, HSPD1, IL12RB2, IMPA2, IMPDH1, IPO4, IRAK1, KATNA1, KATNAL1, KCNG3, KIF11, KIF14, KIF18A, KIF23, KIF2C, KIF4A, KIRREL2, KNSTRN, KPNA2, LDLRAD3, LMNB2, LRFN4, LRP8, LRR1, MAD2L2, MAMLD1, MAP3K20, MAP7D3, MCM10, MCM2, MCM6, ME1, MELK, MKI67, MRPL37, MSANTD3, MSH6, MT1G, MT1H, MTHFD2, MYBL2, MYO7A, NCAPG, NCAPH, NDC80, NEIL3, NEK6, NLN, NUCLEOLIN, NUP155, ODC1, OGFRL1, ORC1, OSBPL6, OXCT1, PAQR4, PARVB, PCOLCE2, PES1, PHF19, PIK3AP1, PLK1, POLA2, POLD1, POLD2, POLR1E, POPDC3, PRAME, PRC1, PRDX6, PRELID3A, PRMT5, PRPF4, PRSS21, PRXL2C, PSMB5, PSMC3, PSMD1, PSMD2, QSOX2, RACGAP1, RELT, RFC4, RHEBL1, RNASEH1, RRM1, RUVBL1, SACS, SCML2, SGO2, SGTB, SHCBP1, SHOX2, SKA3, SLC16A1, SLC39A14, SLC6A15, SMC2, SNX10, SPC25, SRPRB, SRSF12, SSR3, STIP1, STRAP, SUPT16H, TARS1, TEAD4, TMEM131L, TMEM38B, TPX2, TRIP13, TRPS1, TUBA1B, TUBB6, TXNRD1, UAP1, UCHL1, USP13, WDHD1, WDR5, WDR76, YKT6, YWHAH
